Gene lists read by software from the paper's tables and supplementary files (Rummagene). Names were converted to human gene symbols, whatever the organism studied; row order is not kept.

Genes (8): GAPDH, ITK, JAK1, JAK2, PIK3CG, SOCS3, STAT1, STAT3
Column: v1.xml-Table_1-Gene

Genes (6): ITK, JAK2, PIK3CG, SOCS3, STAT1, STAT3
Column: v1.xml-Table_5-Gene

Paper: PMC2858624
